Source: Rummagene, which extracts columns of genes from supplementary tables. Genes are given as human symbols even where the study used another organism, and not in the table's order.

Genes (1872): KIF14, PRAC2, COL4A1, SFRP1, WDR62, NTN5, ECM1, NTN1, PDGFRB, NPIPB12, KXD1, KCNH6, C1QTNF1, PLEKHG1, ZDHHC8, CCDC171, GP2, FBXO30, PTGER1, MAP3K15, IL2RA, CRHR2, ODF2, KIAA1671, LRP2, TM9SF3, DCAF13, CXCR2, CLEC16A, OTOGL, ZNF483, AJM1, ZNF75D, VPS39, PRICKLE1, CLASP1, OR6F1, SSR2, NBPF9, IGFN1, CTSS, IL27, LRP1B, GUCY2C, ATG4C, NEB, MYL7, MAGEA6, BMP6, OBSCN, CD200R1L, POFUT2, KCNA1, SHANK2, MBLAC2, MED23, FCRLA, TNIP1, CRYBG2, KCNN1, APC, DENR, IQGAP3, MOB3A, LCE3D, CCDC60, NPIPB9, ACOXL, SYTL2, TEX35, CAP1, FRMPD1, PIK3C2B, IQCF5, AGBL5, ALX4, MID1IP1, LRRIQ3, KAT2A, SIGLEC7, SLIT3, GRIN2A, DDX11, NUP210L, GAREM2, FLACC1, KLRG1, ZNF831, SEL1L2, CACNA1I, PSIP1, CT45A2, ANKK1, PPP1R26, NAP1L3, BRINP3, LUC7L3, ACACB, ENTPD7, SPATS2, CACNA1A, IFNA2, PIK3CG, KLHL24, ISLR2, RAB11FIP4, FAM221B, PPP1R37, WDR90, PERP, TRPM3, OR1A1, SIRPA, TEKT5, PRDM9, DBNL, FBLN7, CASP10, PARVG, RAP1GAP, FOXD4L3, POLG, CRNKL1, SCN10A, JAML, LCT, BIRC6, EPB41L3, SOX17, ACSM2B, ARPP21, ALPP, TIMM29, H1-4, WDFY4, CEACAM20, IMPG1, VWF, TMEM132D, BTBD3, ZNF729, CAMK2A, MAPK4, DTL, PIEZO1, KIF19, TEX14, NDUFAF6, DLG3, KCNK13, OR13C5, KMT2A, TANC2, KIFAP3, SOWAHA, SULT1A2, ZFYVE1, MSS51, HEATR3, ADCY8, AAK1, COL20A1, SLC8A1, ENTPD6, OR4D10, ZNF415, CYP2C9, SLAMF9, CDAN1, CEBPA, SPTAN1, RPRD2, QRICH1, STXBP5L, PAWR, PRODH2, VAV2, SPOCK2, ZXDA, C17orf75, VSIG8, RSPH9, CCNYL1, ADAMTS16, CDH23, BTAF1, FUT6, SORL1, ARID5B, MAGEA11, UNC13A, ZNF713, F2RL1, TPR, LGALS8, IRF2BPL, YTHDF3, LRP8, SEMA6A, ZNF672, DKK1, ZNF765, MUC12, PPIB, TYW1, THG1L, OR7E24, TECRL, PYGM, SLC34A3, DMBX1, NBPF12, PYGB, PSG1, KLF12, CWF19L2, IFRD2, SUN2, PIAS3, ZNF835, DNAH3, OR52E4, CAMSAP2, DNMT3B, ANKRD52, REEP1, UNC5C, GLRA1, ASH1L, PCDH15, ZDHHC11, VSTM2A, COL24A1, PHLDB1, VWCE, LRIF1, CHD3, KHDRBS1, SYTL4, ADGRA1, GIGYF2, DUSP26, AIPL1, GPAM, ZNF284, OR2L3, ATXN1L, PTX4, BMAL1, ITGA4, SRC, MTCL1, DDX31, GPC2, YJU2B, GSTA5, BRPF1, RYR1, P3H2, APC2, CDH10, FCRL3, ADNP2, RPGRIP1, TBC1D30, PI4KA, MATK, RRBP1, EGR4, NINL, PIK3R2, VAT1L, TRIML2, MCAT, CHRNA9, PDE6G, GLI3, RNF150, UTRN, SFTPB, KIAA0040, SIGIRR, ZNF804A, AHI1, ITIH1, LHX9, PRDM8, PIK3CA, SMAD9, PRAMEF15, PTGS1, POGK, MPND, DIAPH3, DAZAP2, LRRN1, ASB7, DSG3, CIAO1, NTF3, SERPINA4, HSPA8, MAPK8IP2, PDE1B, SPATA31C1, POM121L12, ITCH, SNX27, ADAM33, NWD2, SHISA9, FRAS1, NLRP3, PRAMEF17, TOGARAM1, ALDH4A1, VPS18, LRFN5, C16orf54, PDHA2, TPX2, KERA, MAML3, PTPRG, IGDCC4, MYO7A, TEPSIN, KRTAP7-1, CNNM1, FERD3L, PLEKHM3, PSD2, NPPB, EXOSC4, KDM7A, MASP1, PATZ1, RTP1, ZC3H13, POU5F2, CYFIP2, SOS1, MS4A10, STUM, DNAH6, CHRM5, UBOX5, NENF, DACT1, SLC71A2, ZEB2, MRGPRX3, CCDC61, ZDHHC19, SIGLEC1, MRPS31, MYO1G, AQP11, DCUN1D4, CHPF, PRPF40A, SLC17A3, HTT, F5, FXYD5, CLEC4M, CD3E, SAGE1, POMT2, DMD, OR14I1, USP32, EPB41L5, RBP2, MYBBP1A, POTEJ, DTX3L, ESRRB, ANK1, ZP1, STX2, HLTF, POLD1, KCNT2, LRRC53, CNTLN, CCDC170, MYLIP, CASKIN2, POSTN, TXNDC5, RBM14-RBM4, CSRNP1, TM6SF2, VPS45, BRD4, URB2, MAST3, RAET1L, LYSMD4, SERPINB3, PDE3B, CCSER1, MRC1, HJV, SMG9, GNAQ, RRP7A, FOXD1, FOXN4, USP26, TRIM49B, DRC7, ZNF662, ADAMTS6, OR5F1, SPPL3, CPXM2, OTOG, CBLC, PDE2A, CLMP, ANKRD36C, AGAP9, AKAP8L, DNAL1, FURIN, UBR5, LOXHD1, ATP13A1, LOC102724197, MROH1, UBFD1, TNRC18, PCDH19, IKZF4, ATXN7, KCTD16, DDRGK1, STARD8, RDH8, NCOA4, SAFB2, TNRC6B, MRGPRX1, IK, TRIM25, CACNA1G, RARA, KRT36, TSC22D1, UTS2R, PLEKHA7, DRICH1, DGKB, C4orf54, MYH2, INTS14, QTRT2, PARD6G, MLF2, TNPO2, PKN1, MAS1, USP29, UPRT, FAAP20, LMAN2, GLMP, BRF1, PPRC1, C22orf42, MUC5B, COL5A3, ZNF114, ADAR, CDC45, NR2F1, EPC2, ANKRD36, SEZ6L, KLHL40, TTC14, RELN, CALHM5, TUBB4B, PLEKHG2, LCE1E, KCNMA1, MROH2A, SLX4, NID2, TTLL4, TMEM86A, KLHDC3, ZFTA, SLC25A31, NCKAP5L, ZNF239, HOOK3, OR9K2, PRR16, C16orf90, MYEOV, KRT32, MYLK4, PCDH11X, SALL2, RET, DEXI, AMPH, MLX, SETBP1, PLEC, MAP3K13, CROCC2, JPH3, NPR1, ANKHD1, PATJ, TEKT3, LY9, FAT1, NHLRC3, PKHD1L1, DRD3, TMEM117, SHC4, CDC25A, ZNF451, LLPH, KCNH5, RPS6KA2, SCUBE3, CAPN14, DENND3, PLEKHA1, LAMA1, SYPL1, MME, CYRIA, RRP15, TAS2R1, ZNF76, STRN, SECTM1, MBD3, FAM186A, EPS15, PDPR, CR1, ZNF586, ESPNL, NYNRIN, OR51A2, MID1, GALNT16, MEX3D, CD160, NRK, LPAR3, COBL, SPDYE21, ZNF423, SDK2, MCM3AP, SPTB, BEND4, TTN, PARP14, HPD, DUSP5, ADCYAP1R1, KRTAP22-1, ADGRB3, FBRS, GABRB1, IGDCC3, INPP5E, SLC12A3, MFAP3L, CLGN, CACUL1, OR4C6, EXOSC5, CACNA2D2, GMNC, SLC6A5, TCHHL1, COL21A1, SIMC1, SAMD11, HES6, PTPRB, PCDHGA10, CMA1, AMDHD2, TRAK1, ZNF226, EPHA7, PAX4, AGMO, KLHDC7A, CRTC2, KDM3B, BTBD16, PKP2, PLCD3, CASR, ABHD17A, FMO4, CDA, HGFAC, NCK2, ILF3, ADGRL3, KCNU1, C2CD4C, TP53AIP1, PABPC3, LZTS2, VAT1, NR4A3, OR8H2, MOB1A, HOXA1, C6, FSCB, SYNPO2, PARP8, PGLS, IRF2BP2, DCTN2, ROGDI, MTHFD2L, SLC33A1, PCYT1A, ARFGEF2, PLXNB3, TICRR, NACAD, MPL, CHRNA3, OR5M1, SEC24B, ACTB, MTFMT, AZIN2, NEDD9, GNAS, GSC, ANKRD11, HTRA1, SBNO1, MCIDAS, BSN, ZNF365, PLBD1, HOXB3, CNGB1, MUC17, ZBTB48, NRXN2, ELMOD1, ESPN, NBPF11, VEZT, CEACAM6, NBR1, KCNB1, FOLH1, SRRM4, BTNL8, CELSR3, H6PD, DOCK1, TG, HOXB4, FLNB, AP3M1, KRTAP13-4, FNDC1, FMO1, GZMA, USP6, ANXA1, THSD7A, ARHGAP10, TRIM67, ILKAP, ABCB4, TRIM58, NFATC1, CDH18, DOCK3, TNFAIP2, HAPLN4, FASN, CSMD1, BCAS3, EPG5, RBFOX3, LNP1, SLC24A3, PIGR, PRSS23, SEPTIN4, KCNN4, NUP35, SUN3, KIF4B, SETD1B, CGB2, ARMCX4, RAI2, ANKRD50, MYCL, NEUROD2, GFAP, PPIP5K2, SENP3, PDSS1, SGCD, EIF4G3, ABHD17C, SH2D2A, GBP4, HAUS7, GK2, TLR6, SATB1, EPPK1, LTBP2, GABRG1, SCLY, FAM193A, PIGT, NOL8, NRP1, ZSCAN32, UNC93A, CROCC, OR10A2, ZNF236, COL1A2, CKB, GOLGA6C, EMILIN1, ZNF80, NPIPB11, SYNE1, AHNAK, GLRB, PGLYRP3, CTLA4, CDH4, CCSER2, PNMT, EHBP1L1, FMN2, TLL1, MARCHF4, COL1A1, ZNF599, IRAK2, EBF2, BICRA, IL20RA, RHD, ACSL4, KDM4C, KCNH4, OR51S1, SCN3A, ALDH1A2, GADD45B, IKBKE, NLRP9, GPKOW, ZNF257, NLRP12, GCOM1, CEP295NL, HCN1, CLOCK, TTC17, RNF113B, ZFYVE16, ZNF75A, LYAR, MAGI1, SEC31A, COL6A3, MEGF8, PIKFYVE, GCKR, MACF1, CCDC187, NR1H4, MS4A8, SLC26A1, UGT1A4, ELSPBP1, VWDE, CENPV, BLTP2, ALOX15B, ADAM30, PCDHAC1, KCNA5, YARS1, CNOT8, ARC, CLIP1, ZNF208, DNAH9, PPFIA2, GPT2, EFCAB5, MAEL, AKAP13, KRTCAP3, PRC1, KCP, RNF146, SLFN5, NLRX1, CLSTN2, URB1, CCDC88C, BCL2L12, CRYBG3, MYCT1, PLPPR4, CD53, XKR5, ZNF148, EYS, DPYS, OR2C1, XPO5, ZFP92, INHBC, UXS1, USH2A, MS4A14, DAB1, SLFN13, ADGRG4, CIROP, IGSF9, PKD2L1, TP53, TNS1, CYP2C18, ITGA8, DOCK10, MYO18B, PTF1A, MIGA2, HELZ2, CALR, SLC22A7, MYH7B, IGFALS, PCDH10, ANKRD17, CHD7, ZFAND1, MSGN1, SAP25, CD14, OR10G7, DHX33, TBC1D16, EPHA3, SYNE2, BAZ2A, DDX5, PCDHB6, THRA, CELSR1, AEBP1, CDH6, NSUN2, ADAMTS8, DTHD1, SLITRK3, CD163L1, POTEH, SLC5A12, RBMX, QPCTL, PCDHGC3, SLC7A4, SLC35A2, XIRP1, PLA2G15, GPR101, CKMT1B, SPATA31C2, CIART, NOTCH2, KCNA4, MEP1A, ZFHX4, ARID3B, OR1C1, SORCS1, NPHP4, ABCC3, VHLL, ITSN1, FUBP1, MMRN1, KAZN, HPSE2, DOLPP1, ALMS1, COL7A1, NOLC1, KRT6B, KCNK2, GDF2, FAM43B, PRUNE2, EMSY, KRTAP5-10, KCNIP1, ARID1B, SIGLECL1, KRT76, MCM7, MAPKBP1, SMYD3, APBB1, KCNJ12, CCDC178, PTPRN2, MUC7, GOLGA6L4, EHD1, DCLK1, NKX2-3, FAM234A, SLC6A8, HSPA12A, IL25, EEF1E1, IZUMO3, CDH12, CSAD, P2RX6, USP19, IRGC, KRT1, MYL6B, P2RX7, MAGED1, CD6, SF3B4, SRP68, ESPL1, CD52, MTTP, PCM1, OR51L1, NLRP6, SLC35G4, ACSF2, PRAMEF12, ALPG, DAW1, MRTFB, WIPF3, DLGAP4, CACNA1D, KCTD6, KRT3, NAV2, TENM3, SLC26A8, VSIG4, ENPP1, SHANK1, PLXNA1, JMJD6, FOXP2, RGR, CHI3L1, FGFBP3, MAP7, C2CD4A, ACP2, NLRP5, FAT3, GIN1, ASCL1, CDH19, SLC12A6, MAP3K19, DMRTB1, NDRG4, OLFML2A, SEC24C, CACNA2D3, PTPRQ, BCAT1, SHISA8, CNTNAP4, KCNH7, AUTS2, ZNF512B, RIOK1, COL6A5, GSTM2, SNX17, HORMAD1, GARIN3, ZNF514, PERM1, ADAMTS7, AGO1, ZNF292, PELI2, SLC25A18, DOCK6, TCF23, PRKDC, INTS1, COL27A1, RENBP, PEBP1, TDRD9, OR56A5, FMO3, EHHADH, ZNF605, UNC93B1, GAB4, KIRREL1, TRPC4, B4GALT5, RABGAP1L, RBMS3, TMPRSS7, KCTD1, PARG, PTPRN, ESR1, PRR23C, FOS, FAM120C, APCS, NUMA1, DNPEP, GCN1, FMNL3, SCTR, WDR6, PTP4A2, ADAMTS18, CPNE8, ZIC1, OR10K2, HYAL2, BOP1, TTC13, ZNF8, OTOF, ANO2, TATDN1, VPS13C, SMPD1, OR2T12, MMP2, RASSF8, SMCHD1, DLK2, RBM20, IGFL3, QSER1, CDX1, DNAH8, ZAN, OR2T8, INPP5A, GPR62, ZNF667, MAP3K1, TBX6, SMARCAD1, FGFRL1, SRD5A1, PLD4, HCCS, KCNH8, LCMT2, CSMD2, MAP3K5, ZBTB47, PEG3, LIMK1, C2CD3, WFDC5, MEGF10, FRMD5, UBAP2L, CYP11B1, COPB2, WWP1, MCMBP, SPATA31F1, CCDC8, ANK2, GRIN2D, OR4A16, ZRANB3, SCN11A, PLCG2, ANKRD30A, MYH13, PRR12, PATL1, LNPEP, TRAF7, NXNL1, ZSWIM8, NLRP1, CAPN10, GALNT14, ADRA2A, RFX6, KCNG2, ZMYM2, MRPS34, CX3CR1, CTNNB1, PTPRO, AR, HRNR, ZFP36, NAP1L1, GFPT2, PER1, SOAT2, IFNA4, AHSG, SP8, DNER, PROX1, COL18A1, EOMES, ITIH6, GLI2, ARID3A, ASCL4, GTPBP1, TUBB2B, SYNE3, ARHGAP5, CHD5, CDH20, PPP1R3F, NANOS1, ITGA7, GIMAP6, TCERG1L, SLC23A3, FOXD4, SLC52A3, SHH, CDH16, TRIM49, HERC1, LIPJ, FLNA, FOXE1, ZNF71, WDR43, COL16A1, DMXL2, ATP11A, FXR2, ALOX5AP, FBN1, PRR14L, ANKRD24, CCDC63, NUP210, BEST3, NRXN1, ARHGEF15, RERG, CASQ1, STX11, PREX2, TCF7L2, IL36G, DZIP1L, ZFPM2, WDR97, RPS12, BRD9, PLA2R1, PPP1R16A, SH3BP4, MXRA5, GOLGA6B, FBXO41, PABPC1, PIK3C3, ARHGEF19, GABRB2, PITPNB, PDGFRL, ECEL1, TDRD1, GPR87, AGRN, MN1, DGKH, LMTK3, HAS1, ISM2, KRTAP4-7, TTC39A, LOXL4, ANO8, RIT2, ARAP1, SH3GLB1, ZFPM1, UNC80, ARMC9, PCDHB3, SEMA3E, HMCN2, ZNF875, TBC1D4, PRR23E, GNRHR, SLFN11, TH, TRPM6, PTPRM, DACH1, RAPGEF4, ACSL6, POU3F2, ESAM, LAMA4, RPS6KL1, PPIL2, SIRT1, RAVER2, CFAP46, ABCB1, TGDS, C1QL1, ZNF616, CYP4F22, DMP1, EML5, OLFML2B, CDK18, MYH15, SLC28A3, GFRA1, REC114, CADM4, ITGA11, CORO2A, SOCS2, ZNF329, CHD1, PPP1R13L, ARMC8, C10orf67, AOC1, DSCAM, DNAH11, DRC4, OR8K5, RTL6, AFF4, GRB14, FREM1, KCNH1, EXOSC10, PMS2, ARHGEF9, GLDC, MTNAP1, ANAPC1, PCED1A, BRSK2, CIMIP2C, GRM5, CDC42BPB, CRACD, NT5E, CLDN20, VEGFC, ICOS, MST1R, THSD7B, POLR3H, BAP1, KCNG1, ZNF446, CLRN2, BTBD17, KBTBD13, CDH15, SNX15, TMCO4, FIBCD1, TP63, NRBP2, FKTN, EIF4A3, FEM1B, PLIN4, IFITM1, SLC8A2, OR8G5, MYH14, TOGARAM2, ATP6V1B1, BCL11A, PYGO1, SLIT1, HNRNPU, CELF6, LHCGR, CADPS, KRT10, SMG7, CALHM3, CNPY3-GNMT, LRRC37B, CLTB, SNX29, KBTBD3, MYH7, TEKTL1, HSPG2, GTF2E1, MYBPC3, RPL21, MCF2L, RBM33, DHRS9, SPATA31D1, FA2H, RPGRIP1L, SLC12A1, ADGRB2, IL7R, POLL, DOCK9, LYN, TEX15, VAV1, POTEA, POM121L2, MYH6, RSPH6A, SCD5, LIG1, WNT2B, MYH9, EXT1, TF, PRDM4, COL15A1, SLC9A9, OR2G6, KALRN, GRIK5, PCDHGA8, RNF227, CACHD1, ATF7IP, NPAP1, RYR2, TAF3, DSG1, AARD, POM121, CLXN, MAP1A, GTF3C1, LRRK2, SLC6A15, SHROOM4, RABEP1, FAM227A, GRM7, GABRG2, ERCC6, MPPED1, PKD1L1, PPP1R3G, USE1, ZNF485, TRIOBP, SGPL1, DYNC2I1, MEX3C, OXTR, MAGEB2, IL17D, GFER, CECR2, HNF1A, STYXL2, AJAP1, PPP1R16B, PTPN23, SYP, TRAPPC8, FRG2C, CCDC40, NLRP14, OR6K6, COLGALT2, UBE3A, CCER1, AAAS, CFAP47, SORCS3, SLC1A3, KRTAP15-1, SLC9A4, SLC5A4, CPSF3, NAALADL2, OR6C68, CERCAM, DNAH5, KIF13A, GLI4, TRPM2, TMEM202, HEPH, ATAD2, SRSF1, SLC34A2, BCL9L, UPK1A, VSTM2L, MAN2C1, HCLS1, KIF1A, PDE4C, ZMIZ2, CRYBA4, PCDHB9, TRIL, LCE1F, ZNF385B, KCNQ4, SPP1, KIF18B, SLC13A3, TNPO3, COL4A6, ARHGAP6, SAMD4A, TDG, ODAM, CNBD1, RIMS1, PCDH12, FOXA2, HNRNPA2B1, LRRC66, UTF1, OR5L1, PITPNM3, BEST2, CENPE, CPB1, NDUFB7, FIMP1, ZNF846, BSPRY, PCDHB12, TENM2, KCNB2, PDZRN3, TSPOAP1, CHGB, RBM10, ZNF280D, SYN2, PCDHA9, BRPF3, MUC16, RBM47, U2AF2, CELF2, ABI3BP, PDE10A, CPAMD8, CHST3, KLHL32, FOXJ1, PCDHB4, GSC2, TRIP12, FAM151A, PCDH20, AGTPBP1, HSPA5, SDK1, OR2AK2, NFAT5, ERBB2, KDM4A, ELMO1, ZNF469, SPTBN4, L3MBTL3, POU5F1B, NCF4, ADAMTSL1, RYR3, ANKLE1, MDM2, LRRCC1, HSPH1, FIGNL1, NEFH, CYP1A2, TSPAN16, HIRA, COL3A1, OR10A7, TPCN2, ANKMY1, CYLC2, STAG1, TMEM14B, STRA8, CTNND2, SPTLC3, MOGAT3, ARHGEF4, C4orf50, ANKRD63, KRT6A, BUB1B-PAK6, GATA5, IL36A, LRTM3, SDF2L1, LDB2, NLRP8, ANKS3, CDH7, FERMT2, DYNC2H1, FAM171A2, GSTK1, LGALS9, TPRN, LARP6, VMA12, TMEM236, PLEKHH1, ZFHX3, SAXO5, IFT140, LDLRAD3, EHF, SLC60A1, TAF1L, WDFY3, CFAP65, CD276, DEAF1, RIN3, TRPV1, ZNF784, CHIA, PXDNL, ENOX1, CBARP, PCDHB2, CREB3L1, GJA8, CLEC18B, BMP2K, SERPINB12, NALCN, IRX3, CSMD3, HYCC2, RAF1, PCDHA1, LRIT3, C3AR1, TAF6L, KRTAP10-12, MIEF1, LPAR4, C10orf90, KL, SP9, TRO, E2F1, MYO5B, NCAPG, ATP8B1, XIRP2, GCSAML, CDC25B, TLX3, FN1, LRRC71, ABCC2, DCAF1, FGFR4, MED12L, TMEM150B, QARS1, TMEM163, CATSPER2, IKBIP, TCF12, POT1, TEX13C, KRAS, KMT5A, ADGRF4, PROSER3, MICAL2, ALK, IFI30, BEND5, ANKDD1A, TJP3, COL6A6, NUCLEOLIN, MROH9, PCLO, PAPSS2, FOXE3, SLC44A5, NAV3, CBY2, CAD, OSR2, TSHZ3, NCAM1, RAG2, COLQ, AURKB, SLC15A1, TPST2, BTNL3, SETD2, ZNF735, GABRD, RFX4, ANP32E, CRY1, TTC12, AKR7A2, OR5H1, PUS1, EPB41L2, STARD7, MAMLD1, SLK, PCDHA10, SYMPK, ARAP2, SEMA5A, VWA5B2, ZNF773, NUCB1, AGO2, OSBPL3, RECQL4, MICAL3, PKHD1, FCGR2A, THAP4, KIF3C, ZNF615, PTPRJ, ARFGAP1, CCNB3, ZNF646, ZNF675, JPH2, SGCG, B3GNT4, A2ML1, ARHGEF17, HS6ST1, RBMXL3, PRKD2, SLC22A6, ZNF853, CDH11, PNPLA6, OR14C36, SRR, DPP9, SETX, RIMBP2, ITPR3, SYT6, SVEP1, E2F3, VWA8, SORBS1, OFD1, TMEM131, CD1E, CACNA1E, EXPH5, ANKRD12, GPR180, GRIP1, REPIN1, CCDC57, HSPB2, GATM, ARHGEF38, EGFR, ASB3, GH2, LAMC3, DOCK2, QRICH2, PCDH7, PCDHGB5, DEK, FOXJ2, FBXO21, COL22A1, HTR1F, SPON1, QPCT, GPR78, PRRC2B, PALB2, BOLL, MDK, PCDHGB2, MAP7D2, RPS6KC1, FBXO11, CACNA2D1, DIDO1, RFT1, CASTOR1, CCDC17, POLR2M, CHD4, IGFBP7, NANOG, EIF5B, ABI1, NCOR2, RFPL4AL1, UCN3, GRK2, USHBP1, VCAN, AHNAK2, TCF3, SERGEF, MFNG, HTRA3, DRC11L, NKG7, RPF2, PCSK7, RAI1, PCDHA7, MMP25, SRSF9, CNN1, CUBN, TANGO6, KCNAB1, STON2, MUC3A, XPC, MMP8, SCP2, FAT4, XPNPEP1, ASH2L, PACSIN2, WIZ, DST, PDILT, PRR18, LINGO2, IFNW1, SPTA1, DENND1A, ZC3H3, SKIC3, POLQ, TICAM1, UNC5CL, SHQ1, SLC2A3, NUDT16L1, PIF1, DCSTAMP, ATAD3B, KIF27, DNTTIP2, PCDHB7, NET1, HYAL4, TNKS2, WDR87, MAP4K2, GPR162, VCPKMT, DAAM2, ELFN1, ABCA4, ACTN2, GSE1, GPSM1, NBEAL1, REEP4, LTBP4, MYO9B, OR2L13, DHX8, EFHB, EXOC3L2, GPA33, SRD5A2, PWWP3A, FBN2, CCDC148, CCBE1, IQSEC2, TSGA10IP, EBNA1BP2, SLC26A5, ZNHIT1, TLL2, PSMB5, FLG2, RTKN2, PLPPR3, GABRG3, ARAP3, KCNJ4, ZNF766, ZDHHC14, SNX25, GASK1B, CT45A1, MKI67, TBP, SLC5A3
Column: 41467_2024_52139_MOESM4_ESM.xlsx-Supp_table_1-Unnamed_6

Genes (14): HLA-DRB5, HLA-DPB1, CXCL13, HLA-DPA1, IFNG, HLA-DRB1, ENTPD1, TNS3, HLA-DQA1, CCL3, HLA-DRA, GZMA, HLA-DQB1, GEM
Column: 41467_2024_52139_MOESM7_ESM.xlsx-MANA_score-Supplementary_Data_4_Gene_sets_used_to_calculate_MANA_score_exhaustion_score_cytotoxicity_score_and_immune_checkpoint_score

Genes (81): ITGAE, BST2, PSMD8, CTSD, STMN1, SIT1, FASLG, PHLDA1, APOBEC3C, GPR25, DDIT4, SNAP47, CCL3, FKBP1A, KRT86, TNFRSF18, RGS1, MYO7A, HAVCR2, RAB27A, CTLA4, UBE2L6, RANBP1, LAYN, CXCL13, PSMC3, ISG15, CKS2, IGFLR1, CD38, LAG3, ATP6V1C2, PTTG1, CD7, RBPJ, FABP5, GALM, COX5A, IFNG, CDK2AP2, PSMB3, NDFIP2, IDH2, ENTPD1, ANXA5, PRDX3, VCAM1, SYNGR2, CD27, PDCD1, SARDH, DNPH1, CD63, PDIA6, PSMD4, DUSP4, TIGIT, SAMSN1, TPI1, TOX, SIRPG, TNFRSF9, HLA-DRB5, CCND2, TNFRSF1B, TNIP3, CD82, ITM2A, SNRPB, IFI35, COTL1, PRDX5, PARK7, ACP5, RGS2, CXCR6, HLA-DRA, HMGN1, GZMB, KRT81, DYNLL1
Column: 41467_2024_52139_MOESM7_ESM.xlsx-Exhaustion_score-Supplementary_Data_4_Gene_sets_used_to_calculate_MANA_score_exhaustion_score_cytotoxicity_score_and_immune_checkpoint_score

Genes (13): CTSW, GZMB, NKG7, GZMK, GZMA, PRF1, GZMH, KLRB1, CST7, KLRK1, IFNG, KLRD1, GNLY
Column: 41467_2024_52139_MOESM7_ESM.xlsx-Cytotoxicity_score-Supplementary_Data_4_Gene_sets_used_to_calculate_MANA_score_exhaustion_score_cytotoxicity_score_and_immune_checkpoint_score

Genes (6): ENTPD1, HAVCR2, CTLA4, LAG3, PDCD1, TIGIT
Column: 41467_2024_52139_MOESM7_ESM.xlsx-Immune_checkpoint_score-Supplementary_Data_4_Gene_sets_used_to_calculate_MANA_score_exhaustion_score_cytotoxicity_score_and_immune_checkpoint_score

Paper: PMC11387495
